Paper: PMC11636908
Gene lists read by software from the paper's tables and supplementary files (Rummagene). Names were converted to human gene symbols, whatever the organism studied; row order is not kept.

Column: main.nxml-Table_4-Candidate_Nearst_gene
Genes (17): BACH2, BANK1, CACNA2D3, CAMSAP2, CHSY1, COPG1, DNAJB14, ERC2, FAM120A, FAM149A, HAVCR1, LARP1, LSAMP, NUP210, PHF2, PPP3CA, SUSD3

Column: main.nxml-Table_5-Candidate_Nearest_gene
Genes (11): ADGRG2, ATP5MK, CADM1, DYSF, FRMPD4, HEATR5B, NF2, PDCD11, PLA2G4F, PTPRF, TAF5

Column: main.nxml-Table_6-Candidate_Nearest_gene
Genes (6): ACKR3, ARL8B, DNAJB14, EDEM1, LMF1, PHF2

Column: main.nxml-Table_7-Candidate_Nearest_gene
Genes (6): ATP5MK, DYSF, PDCD11, PRXL2A, TAF5, TSPAN14
